Gene lists read by software from the paper's tables and supplementary files (Rummagene). Names were converted to human gene symbols, whatever the organism studied; row order is not kept.

Genes (409): CBFA2T3, NR2C2, ARID3B, PHB1, MTMR3, NCOR2, LPP, BACH2, HDX, GRB10, ROCK1, RFX3, LANCL1, ARHGEF38, DUSP3, LUZP1, TEAD1, LRRC8B, GABRB2, HIF1AN, MAP3K9, CNNM4, BMF, BEAN1, CREB1, FBXO10, SYT9, NALF2, RETREG3, TNFSF4, HOMEZ, TANC2, SCRT2, RORB, PTAR1, RAN, NAA40, EXOC5, SOCS4, MCL1, DIRAS2, AVL9, INO80D, MGA, LNPEP, RAD54L2, MEIS2, PLXND1, ELOVL6, ZNF827, HIPK3, GPR61, STC1, ZNF609, PPARGC1B, PARP8, CEP85, EXT1, PELI2, CLIC4, CMTM4, ADCY6, PPP1R3A, PTPN4, SHISA6, PURB, ATP13A3, XRN1, B4GALT6, DRAM2, HOXA1, YES1, CTDSPL, KLF7, DOCK3, TM9SF2, ATXN1, TSPAN12, RAB11FIP1, PEG10, TENT4B, CLCN5, CDC20B, ATP7A, ACSL6, IL6R, SH3TC2, NFAT5, CADM2, MEGF8, SESN3, ZSWIM4, SELENOT, TSPAN14, RYBP, NRK, MTOR, TIGD2, PLCG1, CRAMP1, RASSF3, PHF20, DVL3, OPCML, LHX9, SECISBP2L, BLZF1, SLC4A4, TRIM71, NKAPD1, QKI, RORA, BPNT2, CASD1, RPGRIP1L, E2F3, NOP9, NXF1, CDH5, FMN1, TNRC6C, SFMBT1, PHC2, FBXL3, ST6GALNAC6, ATP10D, FAXC, STOX2, COMMD10, SEMA4C, DOK6, CPEB3, TTC39A, ZNF281, RPS6KA3, CSRNP3, ELF1, ERLIN2, DOCK11, KLF3, TMPRSS2, PTRH2, CHRD, NFIX, RMND5A, IGDCC4, ARHGAP28, KHNYN, LIN28A, BAG4, TET2, SRSF10, GATA6, NR6A1, BTN2A2, NRAS, AIFM1, RNF217, CCDC39, AP1AR, BMPR2, KCTD21, XKR4, ESRRG, USP45, RAVER2, RBM47, RAD23B, CCNJ, ZNF652, CALN1, CCDC71L, DST, CSNK2A1, MAP3K1, CDYL2, DTX4, TMOD2, DNAAF9, GPC1, LCORL, SUFU, SGMS1, KBTBD8, MAPK14, TBC1D16, ZBTB37, TLCD5, ANGPT2, WIZ, TP53INP1, HCN1, BICC1, PALM2AKAP2, TBX4, MDM4, SEH1L, CLTC, SLC30A7, MTUS2, DDX6, MSRB3, CADM1, SLC44A1, FNIP1, DNM3, BCL2L2, HOXD9, NEDD9, LGALSL, MYO9A, ABI2, LCOR, LHFPL4, RGS17, AGO2, NOL4L, MDGA2, FLT1, VTI1B, SMARCD1, STAT3, TENT5A, DDB2, FGF14, TNRC6B, ALG6, ETV3, IL1RAPL1, COL14A1, LRP6, GPCPD1, HYCC1, BTN2A1, WAC, HELLS, PAFAH1B1, SOX12, RARA, ITGB3BP, PRKCA, RAB3C, KCNH5, GRPEL2, KCNA6, HK2, ERBB4, UVRAG, GAB2, PBX1, RAB6B, NEMP1, VWC2, ZZEF1, LIN28B, EEA1, ZHX3, ZBTB20, NFIB, PPP1R16B, TENM1, FNBP1L, GRIN2B, CEP128, LIFR, DYRK2, CRTC1, ACER2, CCDC85C, ITGB8, KCNMB4, LPAR1, CDH11, FOSL2, GATA3, ACVR1C, HNRNPK, SOX11, KCNC3, NR5A2, RLIM, IGF1R, TMEM250, SVIP, ANKRD33B, SLC8A2, SNX27, DCDC2, THRA, CYTH1, BCL6, NUP50, DDX11, YOD1, ARK2C, NSF, TRERF1, NLRC5, RNF157, EBF4, MGAT4A, DSC1, USP31, HOXB3, SH2B3, TRIB2, AGO1, CNNM2, MIEF1, YIPF6, PCTP, PTEN, MSI2, NHS, UBE2G1, INTS15, TSHZ2, AAK1, CCDC93, MARK2, GPC4, CEP350, SMAP1, PDE3B, NT5DC1, IKZF3, GXYLT1, PDE7A, TASOR, SUSD6, MED1, FZD8, TNPO1, TOGARAM2, ARFGEF3, ZBTB7A, NIPA1, BDNF, PAK3, KLF12, EBF1, PLEKHA8, FAM222B, ELAVL2, TMEM161B, PIP4K2B, PPP1R15B, AGO4, ZNF608, HNRNPR, CPSF6, SMURF1, EPHA7, TMEM121B, NFASC, TAOK1, INHBA, DUSP7, PRDM16, KLHL15, EREG, SIM1, BAZ2A, LSAMP, P2RY1, CASP2, BMPER, PAX9, ZDHHC9, PURG, TBC1D1, MAGI2, NUFIP2, TMEM168, IGF1, SLC24A2, TMEM170B, ZBTB34, THAP2, C1GALT1, NACC2, CNOT6, TRPS1, PPP1R1C, ZDHHC21, DCAF10, JMJD8, MAF, PTPRG, EAF1, GPAT4, TNR, MBNL3, ANKRD49, USP46, ZMYND11, BTBD3, PARD6B, TXNRD1, ALPK3, KLC2, KCTD16, CPNE2, CPM, ELAVL4, AJUBA, MTF1, ANTXR2, STRN
Column: Table2.XLSX-1_miRNA-Ortholog_of_target_gene

Genes (1784): VPS37D, CLK2, GZF1, RPL23, PGPEP1, REPS1, CACNA1I, MAP1LC3B, BEGAIN, LRP11, ARHGEF40, WBP4, UCKL1, BCL10, GCLC, KLHL26, SLC19A1, CIMAP1A, ELMOD2, GSAP, MAP3K9, TBCE, CENPK, DNAJB6, MYOZ1, SMURF1, BOLL, CHD1L, ARHGEF2, SLX9, SLC34A2, SLC6A11, RGS19, COBLL1, WBP2, CYP20A1, BARX1, NT5M, SNTG2, ALG5, KIFC3, STRN4, IL17RB, FSCN1, CNNM2, TMEM123, NUFIP2, CCDC42, TBX15, MAPK8IP2, ETNPPL, OSGIN2, MBOAT1, MFSD12, EFNA4, ELAC1, NPRL3, OTULINL, STK40, PIP4P1, FHIP2B, GAPVD1, TRPC1, MARVELD1, SLC30A9, PI4K2A, ESYT2, ABTB1, GPIHBP1, PPP1R3C, ENTR1, RCC1, CDHR2, DNAJC5, RAPGEF1, UBE2Q1, AGBL5, RPL31, NMD3, ASB13, PSMA6, TLK2, MYO1G, ELOF1, DYNLT2B, PEG3, AMDHD1, UBFD1, MAST1, CAPN10, KIF3B, LGR4, SIMC1, POLD3, FDPS, KCNAB2, DPEP3, TRAPPC8, BMP8A, PLEKHA7, CHRAC1, LIN54, TARM1, MIER2, CASP9, TJP1, HMG20B, SLC29A1, MYH14, KIF7, SIK2, PKDCC, NADK2, EPHA8, RXYLT1, TCIRG1, RNF123, SSH1, MARCHF2, GEMIN2, RASGEF1A, KLHL12, TYMS, TFAP2C, SLC35G2, NEO1, BMP1, CCBE1, CPT1C, KIF26A, MBP, GAREM2, DHX8, LSM5, SNCB, IFT80, NELFB, ACSL6, HOMER2, UBXN2A, TRIM9, CTSZ, NDUFS5, PACS2, FIS1, GSDME, CDX1, SPATA24, RGS8, APLP1, GRK6, MARVELD3, SH3GL3, GLO1, SLC46A3, MVP, DUT, TEX261, UNC5A, MUL1, ADAMTS8, MAPK8IP1, RPS19, PCF11, GRAMD2B, MBTD1, SERPINE2, BMX, GPX7, XXYLT1, RPL36, GOLGA5, COG3, EPM2A, ABCF1, GAREM1, AKAIN1, SLC25A31, CASKIN2, NRBF2, MKNK2, INPP5J, SLC36A1, RUFY2, ADO, ADIG, ADAMTS19, PPP2CB, ACVR2B, CDK5RAP2, IRF8, ZMYND8, CCR5, STRAP, ICA1, MRTFA, CCDC174, POMT1, MB, TSLIG3C, USP43, DGAT1, BRCC3, ACTB, FAR2, ERGIC3, NIBAN2, FADS2, RASGRP2, POLR1E, MDP1, VARS1, SLC15A1, ME2, COQ6, EIF2D, IDH2, AKIRIN1, PRKAG3, MYO9B, MAZ, INSM2, RHOG, KCNJ14, GALNT12, CSRNP1, RANBP1, ASNSD1, MTHFSD, CTTNBP2, PTPN14, ALDH1B1, APBA2, SRPK1, ORC6, ZBTB26, RAET1E, NOL4, FBLIM1, PPARGC1B, KLHDC1, NIN, SLC16A5, LPGAT1, DNAJA2, POLR3D, ADAP1, FAM171A2, FBN1, NSUN2, MYH10, DAZAP1, BBC3, LMO2, XPR1, FAM3A, PRRC2B, TMEM150A, CDKN2A, GALNT2, PLEKHA6, ATP9A, FNIP2, HSBP1, CBY2, SMIM22, DAXX, PADI1, TM6SF1, PDE8B, COMMD6, TMPRSS5, MTHFD1, CACNA2D1, TAF1D, PPL, FOXA2, TTC14, ADAM19, SFRP4, RTN1, CNOT8, UHMK1, RPL11, SLC43A1, RBL2, MSANTD3, RAB5C, PACSIN3, SKI, F11R, GBX1, FOXJ3, SMAP1, SNX24, DCAF10, MCFD2, CGN, SMAD3, UBTD1, HNRNPH1, PCOLCE, DESI1, CPLX2, CNOT6L, PSMD11, MPRIP, JKAMP, MGRN1, KIF15, PAQR3, ELMO3, CCDC125, PLXNB2, CREBL2, DVL3, GALNT7, TSPAN13, CRPPA, RASSF3, ZHX3, CAPN1, DGAT2, ERFE, UNC5D, CCPG1, LSP1, NUDT18, FGF1, HECA, NECTIN2, LRRC57, NAP1L4, FBXO31, ING1, FOXD1, ERP44, NAMPT, RABGEF1, MICALL1, CSPG5, ENTPD2, SRCIN1, SNAP91, SDAD1, MTMR4, ORAI2, QRFP, TECPR2, EDF1, HCK, NDUFS1, DARS1, UPB1, AGA, COPS3, CTPS2, ATXN7L2, ASTN1, TBC1D2B, JAM2, ATP6V1B2, CIZ1, STX2, SINHCAF, MAPRE2, USP20, QPCTL, GTF2IRD1, ODAD4, PDXDC1, SLC4A4, BAX, GRAMD1A, NTPCR, NUP210, GDA, DBF4, BCL9L, BNC2, TSPAN5, STRIP2, CCNYL1, GGH, HERC1, BRSK1, STPG2, SLC11A2, CACHD1, SLC50A1, TNFAIP8, CHST14, TFDP1, MEN1, PATZ1, SMURF2, KIF11, PEX5, CENPP, CD247, MTFR1, GDPD5, LDB1, ZFAND2B, SLC30A4, UQCC3, REEP3, TMF1, MID1, MOB1B, MINDY2, MAP3K12, SLC26A3, EIF5A, FKBP3, SMAP2, PCYOX1L, GSDMA, VCPKMT, TCERG1L, TMEM64, ZDHHC20, TPD52, SCYL3, LTB, PITX2, ARL8A, SLC12A4, RNF145, CCDC191, ARID5B, AP4B1, RAB37, ALLC, LRRC10B, SACK1F, VTI1A, NSG1, SLC14A1, AFTPH, XKR4, VWA8, TRAPPC4, ARFGEF3, ZSWIM2, LMTK1, LENG8, SUMO1, WASHC1, RHNO1, COL4A2, AURKAIP1, CACNA2D3, SDSL, RNF130, FLYWCH2, KLF15, FAM234B, DCBLD1, CAMKK1, HEATR3, KAT2A, PREX1, UHRF1, ATP7A, GFRA3, KDM3A, IFT57, F2RL1, TRIM27, HECTD3, TNKS2, NIT2, HTR7, BCL7C, SLC19A2, FAM110C, TYRO3, SLC25A23, TMEM132C, PACC1, HP1BP3, ADGRG2, TULP1, PUSL1, NASP, MRPL46, KLHL15, RPS6KB2, LRP1B, RNF144B, RELT, TAFA5, SOS2, SHC2, APH1B, CHST3, L3MBTL2, PYM1, MRPL15, SMC5, FMNL1, HOOK1, IQSEC2, ASCC2, PIAS3, RMDN3, ADGRA2, TSG101, ARHGAP19, TYW2, MED7, NUDT2, KIF16B, RALGPS2, SLC35A3, ENDOV, LGI2, SH2D5, SUN2, PHF19, NRXN2, ACTR8, RAC3, HAPLN4, NEK3, ADGRB1, VPS36, SDF4, DDHD2, SLC11A1, CFB, ANKRD11, SLC30A2, PRXL2A, MAT2B, REXO2, FA2H, GLS2, TBKBP1, UNC50, CHML, FUBP3, DLG1, GIMAP5, CELSR2, KHDRBS3, METTL1, EML2, GPAA1, NUF2, MROH5, EVC, IQGAP2, PLEKHA1, SACK1G, UCP2, CADM1, PKIA, MTMR1, KCNJ11, CCN4, RBM11, CLU, EXOC3L4, RWDD2A, COG2, VPS26A, ATG2A, GLDC, CORO1B, SIL1, ARFRP1, ZYG11B, AIG1, ADAMTS16, ARHGAP29, TM2D2, GNPTAB, GSX1, PRPF40B, IPMK, SP1, HK1, CDKN2AIP, SIN3B, SRP19, IVD, SLC4A3, FNDC5, TTPAL, ZNF513, LIG3, PAPOLB, PALM, TRAF2, NPLOC4, ANO10, ZNF106, NFYB, SLC25A43, DPY19L4, ARK2C, CYB5D1, LIMK2, ST3GAL5, FEZ2, E2F4, CRLS1, TMCC3, ZBTB24, ARHGAP36, ZYX, TNK2, LIMD1, MACROH2A2, SORL1, HIPK3, RNF214, NMT2, VAV1, CCDC185, CACNG5, NCSTN, TTC3, ITGB1BP1, TM9SF1, PIGV, PNCK, PACRGL, CYB561, FAM180A, TIMM17B, ST7, DLG3, TOMM20, COPRS, NAA60, NGF, F2R, BZW1, SLCO3A1, MDK, SLC6A5, LUZP1, RSPO4, RAB33B, NPEPL1, GLTP, SPMAP2L, SWAP70, SEC22C, SPG7, BSN, PPP4C, AFDN, SEC11C, LY6H, STX6, UNC13D, BICC1, RBL1, CHPT1, COQ4, TBC1D22A, DUS1L, ARAP2, LGALS3, TENT5A, GADD45A, CELF5, SPNS1, TADA3, PHETA1, CIDEA, NKPD1, KYAT3, CNIH1, TPRA1, SAA2, ZDHHC24, OSBPL10, ALDH1A3, DENND1A, CAND1, GLIS2, LOXL2, SENP7, GRIN3A, IFNGR2, RHOT1, REEP6, KCNQ2, ATP2B1, NPY4R, SHPRH, TBL1XR1, LZTS2, LIX1L, KCNG2, GALK2, TSFM, PRSS57, RCN3, PCTP, RGS3, DCLK3, PTAR1, EPOR, DNAI4, BTBD6, ARPIN, HERC2, AGFG1, PUM1, RALA, TIPE1, PSMD12, CAPRIN1, HYOU1, GALNT14, SULT1A1, ZNF691, LTBR, KBTBD6, ETF1, DVL1, SCX, FAM8A1, RANGAP1, SHCBP1L, CCZ1, PPP1R3F, MMP24, PRMT9, FBXO30, RFT1, TMEM176B, PPAN, BMAL1, ADCY1, CNTNAP2, PLK4, ARHGEF5, SNX29, TGM6, COL19A1, GNB4, KCNQ1, TMEM38B, MAP3K8, ANKRD9, JMJD6, MSI1, KCTD9, BAP1, PLCH2, SHOX2, CAMTA1, LRWD1, TMEM240, GHITM, ESCO2, SLC18A2, RGMA, ANK1, EBF3, ADGRL4, CAB39, TWIST2, CLN6, TSPAN33, SYT6, CCDC88C, SUCLA2, CRMP1, SPEM1, DLX3, AHCYL1, CAV1, ZYG11A, HNRNPR, CFAP45, PRSS16, ZDHHC4, RTN4R, DTNB, RHOC, TPGS2, RUNX1T1, ARHGAP10, CNOT10, PLCXD1, ST14, HDHD2, THAP12, TBC1D20, INTS7, DGKZ, RASAL1, SGK3, BPNT1, ADAMTS7, NEFH, MYRF, PRAMEF8, FAM181B, SGSM1, ATG4A, RNF44, FAT1, PIEZO2, SNF8, PPP1R18, PGGHG, AK4, TSPAN9, DNAJB4, SDHAF4, HAS3, NCAM2, RNF111, CYFIP1, SLC35H1, PAFAH1B3, SLC48A1, DYRK1B, RWDD1, RNF220, TINAGL1, MORN4, CHCHD3, FGD5, FBXO3, EXOC8, CPNE1, SSTR5, CAPZB, AIDA, MSI2, EIF4EBP1, PARD3, EMCN, EPHX4, SEL1L3, SRC, SS18, DENND5B, CSNK2A1, FLOT1, ATXN2L, TRMT6, GLB1, CFAP206, ABLIM2, CIBAR2, IFNAR2, PPP1R9A, SYF2, SCLY, TMEM38A, GFI1, BCL9, RHOBTB3, PTPN3, KIF1C, MBOAT2, CTF1, SPMIP9, ANGEL2, EPB41, IKBIP, ARRDC1, MTM1, CNIH2, ALKAL2, SLC6A12, ACVR1B, NUP42, CUX2, RBAK, CDK14, CTBP1, MIER1, USF1, GPD1L, GLIS1, HK2, SLC25A24, UBTD2, CD69, MMP17, HMGB3, TESK1, KIZ, WARS1, TAF6L, LRSAM1, LRCH1, PRSS23, NPAS2, RAB4A, RPL15, HSPBAP1, CPN1, MPC1, TM6SF2, TMEM183A, CEP170B, UNC13B, FFAR2, SPTSSA, NPNT, NF2, CPSF6, LARP4, RAP1GAP, DNMT3A, COPB2, FOXO6, DPAGT1, CEP126, STAM, MYBL2, MAP3K7, UBE2I, SH3GLB1, TCTN3, RBM33, PLCD3, RRAGC, UBE3C, MED16, RRP9, PLEKHA3, ABHD5, PDE4B, SH3KBP1, LSM4, ATG7, GPD2, AFAP1L1, NCOA4, FBXO22, BORCS6, FGFRL1, SRPRB, PINX1, DDX25, RP2, MUC1, KCNH7, KPNA6, KLHL2, SSPN, LMO1, ERCC6L2, CEP112, PFKL, TGFB1I1, RASGEF1C, ECE2, DDX1, CD2AP, NELFE, TOMM40, SLC12A7, UBR1, CC2D1B, KIAA1217, SCHIP1, SYVN1, SDF2L1, CCDC63, BMP2K, PHF23, SH3RF3, MVK, NDUFV2, CABP1, HCN3, CTXN1, ATAT1, MRPS7, SETD5, RNPS1, INPP5D, AK3, SNTA1, GCC2, STMND1, DIAPH1, TBC1D10C, HOXD3, RMND5A, HIP1, TIMP2, TNNI3, WDR36, PCYT2, FOXC2, PIGQ, ALDH3A2, E2F6, ADAM9, RAB11B, HES7, CDK12, DNM1, PPP1R3E, DUSP7, SPATA33, C1QA, ALDOC, CPNE2, POLDIP3, CLPX, VIM, MXD4, SEC31A, PBX1, KCNK3, KDM2B, EFEMP2, HINT3, PAQR4, DAGLA, KPNA1, HSP90AB1, SLC39A5, ARRB1, ARHGEF7, TECRL, ARFGEF2, MRPL57, GTPBP4, PBRM1, CPXM2, CSF1, SLC9A7, ATP8A1, NPDC1, MYL6, MPP2, NAA20, GTF2E2, AMBP, PSENEN, STX3, CCDC30, HIF3A, TMEM121B, FAM234A, AIMP1, PRKCA, KRTAP17-1, TENT4A, ATP5MG, STAU2, SPI1, PRDX4, ADAMTS20, NUDT22, ZFAND4, USP15, LAMB2, TRIP11, ATP6V1H, PCNP, TRAPPC3, LRRC45, SBNO2, ZFAND5, FXYD1, ECE1, UBE2F, OSGEP, NID1, ABLIM1, TOX2, TNK1, VPS28, POF1B, ORMDL2, ADAMTS18, SMOC2, GALNT10, KTN1, MEIS3, SUSD4, ZDHHC3, CUL3, ARHGAP28, GORAB, HIKESHI, VSTM2B, SAMHD1, TMEM161A, PHB2, LAMA5, PCDHGC4, PLEKHG2, RBM15B, GABARAPL1, TUT7, MCHR1, ANKRD33B, XAB2, PALB2, NRROS, ARHGAP39, MND1, SLC17A7, HMOX2, ABCB4, CASP8AP2, ATP2A3, CYBA, PHF5A, SLC35D4, CR2, MAGEB18, NBR1, MAPKAPK5, GSKIP, IPO9, USP4, SLC30A1, FFAR4, MRPL53, YOD1, ADTRP, FBXO7, RASA1, PPT2, YY2, ZFP36L1, RPS13, SLC35D2, SEMA4C, CASP7, SPPL3, NINJ1, TTC39B, PIWIL1, GRK2, TUBGCP2, MMP11, SLC9A9, ALS2CL, TWF2, LASP1, SKP2, TCP11, TMOD1, OGFOD1, ATAD3A, MECR, UBL7, ADIPOR1, EPB41L1, PDS5B, RFX3, ATP6V0C, TULP3, BCAR1, TTYH1, ADPGK, AAGAB, RASSF5, AIFM2, FAM117B, ATP9B, SIX2, RPS6KA6, HPSE, TNFRSF1B, GPR35, PDP2, SC5D, RHPN1, MOK, REPS2, POLR2C, DAP3, BET1L, OTX1, SPMIP8, TMEM219, MOSMO, SEC23IP, IFNLR1, ALOX12, DAP, CLDND1, DCTN1, PPP2R5D, CPNE6, CAMKK2, PPCS, ARMC2, PI4K2B, NAP1L1, ANAPC15, DPP9, PAFAH1B2, PBX4, PDPK1, HNRNPK, SYT12, DNAJB12, MARK3, SLC38A2, IL22RA1, UHRF2, CLIP2, PPP5C, PLEKHO1, DMBX1, HNF1A, POFUT2, PPP2R1B, SH2B3, KCMF1, SLC4A8, POU6F1, SNX8, HTR4, PPP4R4, RAB40C, ENPP4, CLEC4E, SEMA6B, EIF2B1, GRAP, SGPL1, NR4A1, CXADR, MORC3, RNF180, BAHD1, RPE, SSR2, VSTM2L, RARRES1, UBP1, NFXL1, TTYH3, MTNR1A, DSTYK, NUP85, GEMIN7, HOXD1, RPL35A, PEG10, SRSF12, DSCAM, TRNAU1AP, PKP3, GJA3, CFL2, WNT11, SNX15, TEKT2, ACTG1, TNPO1, RNF149, SLC25A39, MYO5C, TATDN3, TMEM192, LYPD1, CDC42BPG, UROD, RNPEP, ATP5MC3, RASSF6, DCLK2, CLDN7, GPRC5C, COPS7A, HMGXB4, MAPK4, PRELID3A, DACT3, CAMK2B, AP2S1, USP1, BORCS7, PAIP2, EGFL7, SLC47A1, HSPA12B, PLEKHN1, COL8A2, ABHD12, SCN1B, SNX9, COXFA4, SLC7A6, HNRNPUL1, ERLIN1, COL2A1, GNE, FKBP1B, AEBP1, CCL25, SCAP, ARFGAP1, PI4KB, E2F5, TMEM63A, RPL3L, FFAR3, HEXA, SGCD, NFATC3, MYO1C, RAC2, C1QTNF5, TNFRSF8, RAB26, UBQLN4, DAB2IP, EMILIN3, CAPNS1, NFATC1, GOLGA2, NUTF2, KLF4, ACAD8, CXXC1, SOX5, CTNNAL1, SDR16C5, HOMEZ, CDC42BPB, UPF2, GK2, SLC43A2, CTSA, USP2, RIMKLA, SGSH, MCF2L, DIPK1A, MAST3, GNB1L, ANO1, TMEM164, UBE2B, ATXN3, SLC38A3, TADA2B, SEC61A2, LTV1, DIPK1B, TLE3, ST6GALNAC6, SPTBN4, LYSMD4, PBK, PTPN1, TMEM147, SCCPDH, MRPL12, ORMDL1, MCRIP2, NUDT9, PRPF6, ALG14, LYPLA1, DIP2B, CRIP1, SPOPL, ANAPC4, SSBP1, CRK, HOXA7, TGFBRAP1, RTF2, MS4A10, FAM219B, PTDSS1, LAMTOR2, DOCK5, USP7, STX18, CHMP2B, RIC1, SBF2, NSMAF, GATA2, AKAP7, SAT2, CDCA7L, TGFBR1, MYO1B, URGCP, LBR, CDKL3, TTC39A, RBPMS2, PARP1, OSTM1, XYLT1, PGM5, NACC2, CD248, ID4, MOGS, PALD1, ZNF467, IL1R1, TXN2, MAP4K2, TMEM145, FIBIN, SPAG4, IRAK1, FAM107B, PPM1G, ZNRF1, RPL13, PITPNM3, LTC4S, LTBP4, MYO3A, ACP1, CPSF4, NR3C1, KLK6, ELL2, SPPL2B, ACBD3, SERPINC1, ANKRD29, LRFN1, METTL22, HEATR5B, ANAPC7, CLIC1, ACD, DHPS, TUBGCP3, TLX3, LHX8, WRN, TMEM9B, ITPRID2, NAV2, FADD, TGM2, RXRA, ASB6, PCK2, PICALM, YBX2, TNFAIP2, GRAMD4, IGF2BP2, TLE6, SGSM2, SEC14L1, GNB2, GLRX2, LMO3, AKAP1, TIFA, DDX42, ECHDC1, AMACR, CPSF3, DCTPP1, TWF1, TMEM97, SLC8A2, PPP1R1A, PRR5, RSRC1, CDK20, STUM, ADGRB2, EPS8L2, TMEM41A, ANKRD34B, ADAMTS14, MAGI3, ZFYVE9, GLI3, DNAJA1, NXPH4, H6PD, GNPDA1, DNAJA4, MTMR7, MZT1, SAXO6, SHANK1, AEN, GSE1, MXRA7, LRP5, RNGTT, RHBDD1, TMTC1, LAMTOR5, SPHK1, KDM1A, HOXD9, MATR3, MAP3K3, TRIM68, PGLS, DNAJC11, DDX55, GNA12, CHFR, USO1, OPN1SW, NECTIN3, BBS7, COX14, GPRC5A, PTPRZ1, TSKU, ASIC4, TMEM238, STAMBP, CALY, LRRC20, EVA1B, TPST2, GPR6, ATF6B, WNT7A, HINT1, CACNA1B, NNAT, UBA5, DCP1B, NHSL2, SETD1A, ZGRF1, CACNB1, CDC27, KALRN, PDLIM3, UNC80, TMEM243, SLC38A12, EPHB4, SIDT2, KLC3, CSRP1, COP1, PARP12, PERP, CDH16, RHOQ, WSB2, FBXO6, SHROOM3, DMXL2, SESN2, ZNFX1, ARHGEF4, PRKAB1, PLPP4, LIMS2, GABRR2, SH3PXD2A, BMAL2, IRF6, ACSS1, MLF2, RPGR, BEND4, ASPH, OSTC, APLP2, UNC45A, TRNP1, RBM45, FNDC4, EXD2, CSNK1D, OPLAH, AK1, DRAM1, TGIF2, MTHFD2L, PLIN5, CCDC172, CLN8, RC3H2, USF2, MMADHC, RNPC3, CIC, WAC, DNAJC25, P4HA2, NUP54, APCDD1, KANSL2, MICOS10, KPNB1, ZFP37, CEBPB, ECSIT, SLC39A13, MTMR14, RPS6KA4, NET1, TULP4, PDLIM7, ARHGEF3, MGAT3, MED30, OTUD4, CDK11B, RCN1, TBC1D15, AZIN2, SAPCD2, TMEM134, FRMPD3, TAF6, TMEM184A, KCTD20, VSNL1, CCND3, ATP2C2, AP3M1, NETO2, KCTD8, PTGR2, S1PR2, EIF4G1, CNPY3, OSBP2, ROGDI, AKAP11, RPS5, RALY, EIF4E2, MIDN, CASKIN1, RPL38, CCNA2, ESPN, LUC7L, NYAP1, VWA5B1, LSM1, GRIP2, SYN2, ALDH7A1, ATP13A4, SACM1L, WDFY1, ARID2, CRYBG2, GRIK3, NEU2, PLEKHG3, ILKAP, MARCHF8, ABHD16A, ARL5B, PHAX, CTU2, RAB1B, SFXN1, GNG2, RAD23B, UFM1, NUP133, SNRPD1, PPP1R14C, DHCR7, REM1, PDP1, RAP1GAP2, UVRAG, GTF3C3, RACGAP1, CHD4, PKD2, FBXO27, COQ10A, TTC7B, UAP1, PIGB, NIPSNAP3B, GNAI2, THSD4, TOPORS, TMEM138, CHST4, EIF3A, LRRK2, GLRX3, MICU1, SPC25, TMEM200A, COL9A3, ITGA6, CUTC, PYROXD1, IL10RB, CMTM4, CGRRF1, LRRC51, PTPN12, KXD1, SEC14L2, PTK2B, STARD9, ZMYND11, TSC22D1, DACT1, PPFIA3, HSD3B7, TBC1D14, RYBP, KCNRG, MAD2L1BP, AP2A2, ZEB2, CYB5R4, HJURP, AP2A1, TRPM1, SNX7, SETD3, ABCG2, SEPTIN3, DDX51, EAF1, TLCD5, SPIN1, CDCP1, RAP1A, SYNPO, CLN5, PM20D2, ACCS, NOP2, CARD10, PPFIA2, PHC1, PLXND1, SLC16A6, SLC44A1, SLC36A4, SLC25A22, ITGB1, GDF1, ARPC1A, KPTN, NPAS1, PRRC2A, UBTF, CDC37L1, MYL3, CSPP1, PSMA3, DNLZ, TRIM15, TSPAN12, STK16, AQP4, FBXO10, TCF3, VEGFC, BMI1, GXYLT2, SLC35D1, LPIN1, APOO, PTPN23, BICDL1
Column: Table4.XLSX-Glu-CTC-Column2
Caption: predicted 5′-UTR targets relative to the coding and 3′-UTR regions (Figure 3C, Supplementary Table **4**)  Predicted 5′-UTR, coding, and 3′-UTR targets of ethanol-responsive sperm tDR  Click here for additional data file

Paper: PMC5809758 (part 2 of 2)
